Source: Rummagene, which extracts columns of genes from supplementary tables. Genes are given as human symbols even where the study used another organism, and not in the table's order.

Genes (5): CIB2 EEPD1 GIMAP1 LAX1 RABGAP1L
Column: EMS117977-supplement-Supplementary_Data2.xlsx-GeneSets_for_contaminant_ID-Unnamed_135
Caption: run the final BubbleMap analysis, we used a total of 24 selected gene sets (**Supplementary Data 2**)

Genes (6): CARD10 CILP EGFR PELI2 RELL1 TENT5C
Column: EMS117977-supplement-Supplementary_Data2.xlsx-GeneSets_for_contaminant_ID-Unnamed_136
Caption: run the final BubbleMap analysis, we used a total of 24 selected gene sets (**Supplementary Data 2**)

Genes (6): CARD9 CLCN5 ELOVL6 GIMAP4 P2RY14 RFTN1
Column: EMS117977-supplement-Supplementary_Data2.xlsx-GeneSets_for_contaminant_ID-Unnamed_137
Caption: run the final BubbleMap analysis, we used a total of 24 selected gene sets (**Supplementary Data 2**)

Genes (6): CASK DDN EMP3 GIMAP6 PRSS16 RHOBTB2
Column: EMS117977-supplement-Supplementary_Data2.xlsx-GeneSets_for_contaminant_ID-Unnamed_139
Caption: run the final BubbleMap analysis, we used a total of 24 selected gene sets (**Supplementary Data 2**)

Genes (7): BEND5 CASR CLPS ENG GIMAP7 HAVCR1 RNASE6
Column: EMS117977-supplement-Supplementary_Data2.xlsx-GeneSets_for_contaminant_ID-Unnamed_140
Caption: run the final BubbleMap analysis, we used a total of 24 selected gene sets (**Supplementary Data 2**)

Genes (5): CASS4 DOK3 ENPP4 GIMAP8 RNF122
Column: EMS117977-supplement-Supplementary_Data2.xlsx-GeneSets_for_contaminant_ID-Unnamed_141
Caption: run the final BubbleMap analysis, we used a total of 24 selected gene sets (**Supplementary Data 2**)

Genes (5): CASTOR1 CMYA5 ENPP5 HEPACAM2 RPS6KA1
Column: EMS117977-supplement-Supplementary_Data2.xlsx-GeneSets_for_contaminant_ID-Unnamed_142
Caption: run the final BubbleMap analysis, we used a total of 24 selected gene sets (**Supplementary Data 2**)

Genes (5): CACNA1H CBR3 CNP EPHA2 RTN4RL1
Column: EMS117977-supplement-Supplementary_Data2.xlsx-GeneSets_for_contaminant_ID-Unnamed_143
Caption: run the final BubbleMap analysis, we used a total of 24 selected gene sets (**Supplementary Data 2**)

Genes (5): CCDC112 COBLL1 ERBB3 LCA5L RUNX2
Column: EMS117977-supplement-Supplementary_Data2.xlsx-GeneSets_for_contaminant_ID-Unnamed_144
Caption: run the final BubbleMap analysis, we used a total of 24 selected gene sets (**Supplementary Data 2**)

Genes (5): CCDC141 COL15A1 ERGIC1 PTGDS SCRN1
Column: EMS117977-supplement-Supplementary_Data2.xlsx-GeneSets_for_contaminant_ID-Unnamed_145
Caption: run the final BubbleMap analysis, we used a total of 24 selected gene sets (**Supplementary Data 2**)

Genes (5): CCDC192 COL17A1 ERN1 RND3 SERINC5
Column: EMS117977-supplement-Supplementary_Data2.xlsx-GeneSets_for_contaminant_ID-Unnamed_146
Caption: run the final BubbleMap analysis, we used a total of 24 selected gene sets (**Supplementary Data 2**)

Genes (6): CCDC8 COL18A1 CPN1 ETV6 PYCR1 SERPINC1
Column: EMS117977-supplement-Supplementary_Data2.xlsx-GeneSets_for_contaminant_ID-Unnamed_147
Caption: run the final BubbleMap analysis, we used a total of 24 selected gene sets (**Supplementary Data 2**)

Genes (5): ARHGAP32 CCL22 COL3A1 FADS1 SLA2
Column: EMS117977-supplement-Supplementary_Data2.xlsx-GeneSets_for_contaminant_ID-Unnamed_149
Caption: run the final BubbleMap analysis, we used a total of 24 selected gene sets (**Supplementary Data 2**)

Genes (5): CCL5 COL4A6 DLL1 FADS2 SLAMF9
Column: EMS117977-supplement-Supplementary_Data2.xlsx-GeneSets_for_contaminant_ID-Unnamed_150
Caption: run the final BubbleMap analysis, we used a total of 24 selected gene sets (**Supplementary Data 2**)

Genes (5): CCR1 COL6A6 NIBAN1 PRKCG SLC39A14
Column: EMS117977-supplement-Supplementary_Data2.xlsx-GeneSets_for_contaminant_ID-Unnamed_152
Caption: run the final BubbleMap analysis, we used a total of 24 selected gene sets (**Supplementary Data 2**)

Genes (6): ATP1A3 CCR7 COX6A2 FAM135A SLC16A5 SLC41A2
Column: EMS117977-supplement-Supplementary_Data2.xlsx-GeneSets_for_contaminant_ID-Unnamed_153
Caption: run the final BubbleMap analysis, we used a total of 24 selected gene sets (**Supplementary Data 2**)

Genes (7): CCRL2 CPA1 FAM234B GPD2 SLC49A4 TLR9 VPREB3
Column: EMS117977-supplement-Supplementary_Data2.xlsx-GeneSets_for_contaminant_ID-Unnamed_154
Caption: run the final BubbleMap analysis, we used a total of 24 selected gene sets (**Supplementary Data 2**)

Genes (7): CCSER1 CPB1 DERL3 GPR174 PLXDC1 SACK1F SLCO4A1
Column: EMS117977-supplement-Supplementary_Data2.xlsx-GeneSets_for_contaminant_ID-Unnamed_155
Caption: run the final BubbleMap analysis, we used a total of 24 selected gene sets (**Supplementary Data 2**)

Genes (5): CD14 FCER1G GRAP2 RELL1 SMIM5
Column: EMS117977-supplement-Supplementary_Data2.xlsx-GeneSets_for_contaminant_ID-Unnamed_156
Caption: run the final BubbleMap analysis, we used a total of 24 selected gene sets (**Supplementary Data 2**)

Genes (6): CD164L2 CDC25B ERLN FES GPR4 QTMAN
Column: EMS117977-supplement-Supplementary_Data2.xlsx-GeneSets_for_contaminant_ID-Unnamed_157
Caption: run the final BubbleMap analysis, we used a total of 24 selected gene sets (**Supplementary Data 2**)

Genes (5): APOD CD19 CPNE2 FGFR1 SPIB
Column: EMS117977-supplement-Supplementary_Data2.xlsx-GeneSets_for_contaminant_ID-Unnamed_158
Caption: run the final BubbleMap analysis, we used a total of 24 selected gene sets (**Supplementary Data 2**)

Genes (6): CD200R1L CD33 CPEB3 CRACR2A FGGY SRGAP3
Column: EMS117977-supplement-Supplementary_Data2.xlsx-GeneSets_for_contaminant_ID-Unnamed_159
Caption: run the final BubbleMap analysis, we used a total of 24 selected gene sets (**Supplementary Data 2**)

Genes (7): CD207 CREB3L2 FGR HCFC2 OPHN1 PRLR SRL
Column: EMS117977-supplement-Supplementary_Data2.xlsx-GeneSets_for_contaminant_ID-Unnamed_160
Caption: run the final BubbleMap analysis, we used a total of 24 selected gene sets (**Supplementary Data 2**)

Genes (5): CSMD1 HCRTR2 SLC16A1 ST8SIA4 TTC39A
Column: EMS117977-supplement-Supplementary_Data2.xlsx-GeneSets_for_contaminant_ID-Unnamed_161
Caption: run the final BubbleMap analysis, we used a total of 24 selected gene sets (**Supplementary Data 2**)

Genes (5): CSPG5 DGKG FLT3 HELZ2 STOX2
Column: EMS117977-supplement-Supplementary_Data2.xlsx-GeneSets_for_contaminant_ID-Unnamed_162
Caption: run the final BubbleMap analysis, we used a total of 24 selected gene sets (**Supplementary Data 2**)

Genes (5): CD226 FMNL2 HEPACAM2 TCF4 TEX2
Column: EMS117977-supplement-Supplementary_Data2.xlsx-GeneSets_for_contaminant_ID-Unnamed_163
Caption: run the final BubbleMap analysis, we used a total of 24 selected gene sets (**Supplementary Data 2**)

Genes (5): CD300E CTSB FNIP2 HIVEP2 SRL
Column: EMS117977-supplement-Supplementary_Data2.xlsx-GeneSets_for_contaminant_ID-Unnamed_165
Caption: run the final BubbleMap analysis, we used a total of 24 selected gene sets (**Supplementary Data 2**)

Genes (5): CD300LB CTSE FOS RRM2 TEX2
Column: EMS117977-supplement-Supplementary_Data2.xlsx-GeneSets_for_contaminant_ID-Unnamed_166
Caption: run the final BubbleMap analysis, we used a total of 24 selected gene sets (**Supplementary Data 2**)

Genes (5): CD300LG CTSG FRMD4A ICAM2 TMEM221
Column: EMS117977-supplement-Supplementary_Data2.xlsx-GeneSets_for_contaminant_ID-Unnamed_167
Caption: run the final BubbleMap analysis, we used a total of 24 selected gene sets (**Supplementary Data 2**)

Genes (7): CD302 CTSL EAF2 FRMD4B ICOSLG IL17RE TMEM229B
Column: EMS117977-supplement-Supplementary_Data2.xlsx-GeneSets_for_contaminant_ID-Unnamed_168
Caption: run the final BubbleMap analysis, we used a total of 24 selected gene sets (**Supplementary Data 2**)

Genes (5): CD86 DAP FYB1 KMO TSC22D1
Column: EMS117977-supplement-Supplementary_Data2.xlsx-GeneSets_for_contaminant_ID-Unnamed_174
Caption: run the final BubbleMap analysis, we used a total of 24 selected gene sets (**Supplementary Data 2**)

Genes (6): CD8A DCN FYB2 PLVAP PTPN7 TUBGCP5
Column: EMS117977-supplement-Supplementary_Data2.xlsx-GeneSets_for_contaminant_ID-Unnamed_175
Caption: run the final BubbleMap analysis, we used a total of 24 selected gene sets (**Supplementary Data 2**)

Genes (6): CD9 COX6A2 DDN FYN RHPN2 TXNDC5
Column: EMS117977-supplement-Supplementary_Data2.xlsx-GeneSets_for_contaminant_ID-Unnamed_176
Caption: run the final BubbleMap analysis, we used a total of 24 selected gene sets (**Supplementary Data 2**)

Genes (6): AKAP6 CDCP1 DIXDC1 GAPT GAS7 ZC3H12C
Column: EMS117977-supplement-Supplementary_Data2.xlsx-GeneSets_for_contaminant_ID-Unnamed_179
Caption: run the final BubbleMap analysis, we used a total of 24 selected gene sets (**Supplementary Data 2**)

Genes (5): CDHR3 DLL1 ST6GALNAC3 TRIM55 ZCCHC24
Column: EMS117977-supplement-Supplementary_Data2.xlsx-GeneSets_for_contaminant_ID-Unnamed_180
Caption: run the final BubbleMap analysis, we used a total of 24 selected gene sets (**Supplementary Data 2**)

Genes (6): CDK14 DMWD GLIPR1 PLA2G4F RAPGEF3 ZDHHC13
Column: EMS117977-supplement-Supplementary_Data2.xlsx-GeneSets_for_contaminant_ID-Unnamed_181
Caption: run the final BubbleMap analysis, we used a total of 24 selected gene sets (**Supplementary Data 2**)

Genes (6): CEACAM19 DNTT GLTP GPM6B NUGGC ZDHHC14
Column: EMS117977-supplement-Supplementary_Data2.xlsx-GeneSets_for_contaminant_ID-Unnamed_182
Caption: run the final BubbleMap analysis, we used a total of 24 selected gene sets (**Supplementary Data 2**)

Genes (5): CHSY3 EMILIN1 GNA15 GPR162 MYL4
Column: EMS117977-supplement-Supplementary_Data2.xlsx-GeneSets_for_contaminant_ID-Unnamed_194
Caption: run the final BubbleMap analysis, we used a total of 24 selected gene sets (**Supplementary Data 2**)

Genes (5): CILP2 DLL4 EMP3 FCMR GNAQ
Column: EMS117977-supplement-Supplementary_Data2.xlsx-GeneSets_for_contaminant_ID-Unnamed_195
Caption: run the final BubbleMap analysis, we used a total of 24 selected gene sets (**Supplementary Data 2**)

Genes (5): CDS1 CLEC1A ERBB3 GNG12 TACSTD2
Column: EMS117977-supplement-Supplementary_Data2.xlsx-GeneSets_for_contaminant_ID-Unnamed_197
Caption: run the final BubbleMap analysis, we used a total of 24 selected gene sets (**Supplementary Data 2**)

Genes (5): CLEC6A EVC GPR52 KLRD1 MS4A1
Column: EMS117977-supplement-Supplementary_Data2.xlsx-GeneSets_for_contaminant_ID-Unnamed_203
Caption: run the final BubbleMap analysis, we used a total of 24 selected gene sets (**Supplementary Data 2**)

Genes (5): ALPL CLEC7A EVPL GPX1 XKRX
Column: EMS117977-supplement-Supplementary_Data2.xlsx-GeneSets_for_contaminant_ID-Unnamed_204
Caption: run the final BubbleMap analysis, we used a total of 24 selected gene sets (**Supplementary Data 2**)

Genes (5): CNR2 FAM110C GPR157 GRK3 SAPCD2
Column: EMS117977-supplement-Supplementary_Data2.xlsx-GeneSets_for_contaminant_ID-Unnamed_208
Caption: run the final BubbleMap analysis, we used a total of 24 selected gene sets (**Supplementary Data 2**)

Genes (5): CARMIL1 COX6B2 FAM20C GSTO1 IL15
Column: EMS117977-supplement-Supplementary_Data2.xlsx-GeneSets_for_contaminant_ID-Unnamed_212
Caption: run the final BubbleMap analysis, we used a total of 24 selected gene sets (**Supplementary Data 2**)

Genes (5): ANKS6 CRYBG1 FAM43A HAVCR1 TTC39B
Column: EMS117977-supplement-Supplementary_Data2.xlsx-GeneSets_for_contaminant_ID-Unnamed_215
Caption: run the final BubbleMap analysis, we used a total of 24 selected gene sets (**Supplementary Data 2**)

Genes (5): CD24 CTBP2 FBN1 HMGN3 LDLRAD3
Column: EMS117977-supplement-Supplementary_Data2.xlsx-GeneSets_for_contaminant_ID-Unnamed_218
Caption: run the final BubbleMap analysis, we used a total of 24 selected gene sets (**Supplementary Data 2**)

Genes (6): CCNE1 DAPK1 GAS7 IKZF3 IQGAP2 ITGAX
Column: EMS117977-supplement-Supplementary_Data2.xlsx-GeneSets_for_contaminant_ID-Unnamed_237
Caption: run the final BubbleMap analysis, we used a total of 24 selected gene sets (**Supplementary Data 2**)

Genes (6): DAPK2 DUSP14 GASK1B IL27RA IRF2BP2 NAP1L2
Column: EMS117977-supplement-Supplementary_Data2.xlsx-GeneSets_for_contaminant_ID-Unnamed_238
Caption: run the final BubbleMap analysis, we used a total of 24 selected gene sets (**Supplementary Data 2**)

Genes (5): DBN1 GATA1 IL4I1 IRF7 SELENBP1
Column: EMS117977-supplement-Supplementary_Data2.xlsx-GeneSets_for_contaminant_ID-Unnamed_239
Caption: run the final BubbleMap analysis, we used a total of 24 selected gene sets (**Supplementary Data 2**)

Genes (6): AIRE ARHGEF10L DDHD1 GCHFR INPP4B ITGAX
Column: EMS117977-supplement-Supplementary_Data2.xlsx-GeneSets_for_contaminant_ID-Unnamed_241
Caption: run the final BubbleMap analysis, we used a total of 24 selected gene sets (**Supplementary Data 2**)

Genes (5): DDX43 GCM2 IPCEF1 ITGB1 PDCD1LG2
Column: EMS117977-supplement-Supplementary_Data2.xlsx-GeneSets_for_contaminant_ID-Unnamed_242
Caption: run the final BubbleMap analysis, we used a total of 24 selected gene sets (**Supplementary Data 2**)

Genes (6): CD55 FRMD4A GFI1B IRAK3 ITM2C RIGI
Column: EMS117977-supplement-Supplementary_Data2.xlsx-GeneSets_for_contaminant_ID-Unnamed_243
Caption: run the final BubbleMap analysis, we used a total of 24 selected gene sets (**Supplementary Data 2**)

Genes (6): CHAC1 DENND3 GIMAP6 HR IRF2BPL JAML
Column: EMS117977-supplement-Supplementary_Data2.xlsx-GeneSets_for_contaminant_ID-Unnamed_245
Caption: run the final BubbleMap analysis, we used a total of 24 selected gene sets (**Supplementary Data 2**)

Genes (5): DGKK GJA4 ITPKB KHK TSPAN32
Column: EMS117977-supplement-Supplementary_Data2.xlsx-GeneSets_for_contaminant_ID-Unnamed_247
Caption: run the final BubbleMap analysis, we used a total of 24 selected gene sets (**Supplementary Data 2**)

Genes (6): DHRS3 GLCE ITSN2 KIT PXDC1 RTN4RL1
Column: EMS117977-supplement-Supplementary_Data2.xlsx-GeneSets_for_contaminant_ID-Unnamed_248
Caption: run the final BubbleMap analysis, we used a total of 24 selected gene sets (**Supplementary Data 2**)

Genes (6): ABCA1 DKKL1 GLP2R JAK1 KLK1 LAIR1
Column: EMS117977-supplement-Supplementary_Data2.xlsx-GeneSets_for_contaminant_ID-Unnamed_249
Caption: run the final BubbleMap analysis, we used a total of 24 selected gene sets (**Supplementary Data 2**)

Genes (5): ARHGAP29 CTLA4 DOCK4 LACC1 LCK
Column: EMS117977-supplement-Supplementary_Data2.xlsx-GeneSets_for_contaminant_ID-Unnamed_258
Caption: run the final BubbleMap analysis, we used a total of 24 selected gene sets (**Supplementary Data 2**)

Genes (5): CLDN7 DPEP2 LAIR1 LITAF TYROBP
Column: EMS117977-supplement-Supplementary_Data2.xlsx-GeneSets_for_contaminant_ID-Unnamed_260
Caption: run the final BubbleMap analysis, we used a total of 24 selected gene sets (**Supplementary Data 2**)

Genes (5): BUB1B DPP10 LARGE1 LMBRD1 MTSS2
Column: EMS117977-supplement-Supplementary_Data2.xlsx-GeneSets_for_contaminant_ID-Unnamed_261
Caption: run the final BubbleMap analysis, we used a total of 24 selected gene sets (**Supplementary Data 2**)

Genes (5): DPP4 GPX3 HOXA7 LCP2 LPCAT1
Column: EMS117977-supplement-Supplementary_Data2.xlsx-GeneSets_for_contaminant_ID-Unnamed_262
Caption: run the final BubbleMap analysis, we used a total of 24 selected gene sets (**Supplementary Data 2**)

Genes (5): BTBD3 DRAM1 GCSAM LDHB LRRK2
Column: EMS117977-supplement-Supplementary_Data2.xlsx-GeneSets_for_contaminant_ID-Unnamed_263
Caption: run the final BubbleMap analysis, we used a total of 24 selected gene sets (**Supplementary Data 2**)

Genes (5): ACHE DSCAM LDLRAD3 LTB LZTS1
Column: EMS117977-supplement-Supplementary_Data2.xlsx-GeneSets_for_contaminant_ID-Unnamed_264
Caption: run the final BubbleMap analysis, we used a total of 24 selected gene sets (**Supplementary Data 2**)

Genes (5): ATXN1 DUSP1 LGALS3BP MAPK11 SLCO4A1
Column: EMS117977-supplement-Supplementary_Data2.xlsx-GeneSets_for_contaminant_ID-Unnamed_268
Caption: run the final BubbleMap analysis, we used a total of 24 selected gene sets (**Supplementary Data 2**)

Genes (5): DUSP4 IL36R LITAF MBD4 NAPRT
Column: EMS117977-supplement-Supplementary_Data2.xlsx-GeneSets_for_contaminant_ID-Unnamed_270
Caption: run the final BubbleMap analysis, we used a total of 24 selected gene sets (**Supplementary Data 2**)

Genes (5): EFNB2 EPN2 MAGED1 MLLT6 TMEM231
Column: EMS117977-supplement-Supplementary_Data2.xlsx-GeneSets_for_contaminant_ID-Unnamed_276
Caption: run the final BubbleMap analysis, we used a total of 24 selected gene sets (**Supplementary Data 2**)

Genes (5): CTNND2 EGR1 MAN1C1 MS4A1 RIGI
Column: EMS117977-supplement-Supplementary_Data2.xlsx-GeneSets_for_contaminant_ID-Unnamed_277
Caption: run the final BubbleMap analysis, we used a total of 24 selected gene sets (**Supplementary Data 2**)

Genes (5): EGR3 ITGA1 KHK MCTP2 MYC
Column: EMS117977-supplement-Supplementary_Data2.xlsx-GeneSets_for_contaminant_ID-Unnamed_279
Caption: run the final BubbleMap analysis, we used a total of 24 selected gene sets (**Supplementary Data 2**)

Genes (5): EHF FHIP1B MEIS1 MYH9 PADI2
Column: EMS117977-supplement-Supplementary_Data2.xlsx-GeneSets_for_contaminant_ID-Unnamed_280
Caption: run the final BubbleMap analysis, we used a total of 24 selected gene sets (**Supplementary Data 2**)

Genes (5): ELOVL7 MFSD12 MYLIP S1PR1 SELL
Column: EMS117977-supplement-Supplementary_Data2.xlsx-GeneSets_for_contaminant_ID-Unnamed_281
Caption: run the final BubbleMap analysis, we used a total of 24 selected gene sets (**Supplementary Data 2**)

Genes (5): AHNAK ERN2 GPNMB MPEG1 NCK2
Column: EMS117977-supplement-Supplementary_Data2.xlsx-GeneSets_for_contaminant_ID-Unnamed_286
Caption: run the final BubbleMap analysis, we used a total of 24 selected gene sets (**Supplementary Data 2**)

Genes (5): CRYBA4 ESPL1 IGSF9 MYB NFATC3
Column: EMS117977-supplement-Supplementary_Data2.xlsx-GeneSets_for_contaminant_ID-Unnamed_289
Caption: run the final BubbleMap analysis, we used a total of 24 selected gene sets (**Supplementary Data 2**)

Genes (5): EVA1A LGALS4 MYZAP NLRC4 SLPI
Column: EMS117977-supplement-Supplementary_Data2.xlsx-GeneSets_for_contaminant_ID-Unnamed_292
Caption: run the final BubbleMap analysis, we used a total of 24 selected gene sets (**Supplementary Data 2**)

Genes (5): FAM149A MEF2B NEK6 PACS1 SLC5A3
Column: EMS117977-supplement-Supplementary_Data2.xlsx-GeneSets_for_contaminant_ID-Unnamed_298
Caption: run the final BubbleMap analysis, we used a total of 24 selected gene sets (**Supplementary Data 2**)

Genes (5): ADGRG5 F9 FHIP1B NET1 PAPOLG
Column: EMS117977-supplement-Supplementary_Data2.xlsx-GeneSets_for_contaminant_ID-Unnamed_299
Caption: run the final BubbleMap analysis, we used a total of 24 selected gene sets (**Supplementary Data 2**)

Genes (5): FAM3B FBXO48 NFAM1 PARP1 SELENOM
Column: EMS117977-supplement-Supplementary_Data2.xlsx-GeneSets_for_contaminant_ID-Unnamed_300
Caption: run the final BubbleMap analysis, we used a total of 24 selected gene sets (**Supplementary Data 2**)

Genes (5): CYRIA HCRTR2 NOTCH1 PATJ SNX18
Column: EMS117977-supplement-Supplementary_Data2.xlsx-GeneSets_for_contaminant_ID-Unnamed_301
Caption: run the final BubbleMap analysis, we used a total of 24 selected gene sets (**Supplementary Data 2**)

Genes (5): FAM78B NPC2 PCGF6 PDZD4 RNF43
Column: EMS117977-supplement-Supplementary_Data2.xlsx-GeneSets_for_contaminant_ID-Unnamed_303
Caption: run the final BubbleMap analysis, we used a total of 24 selected gene sets (**Supplementary Data 2**)

Genes (5): FAT4 GSTT1 MX2 NUCB2 PGLYRP1
Column: EMS117977-supplement-Supplementary_Data2.xlsx-GeneSets_for_contaminant_ID-Unnamed_307
Caption: run the final BubbleMap analysis, we used a total of 24 selected gene sets (**Supplementary Data 2**)

Genes (5): FFAR2 KRT222 P2RX7 PHACTR2 PIK3C2B
Column: EMS117977-supplement-Supplementary_Data2.xlsx-GeneSets_for_contaminant_ID-Unnamed_311
Caption: run the final BubbleMap analysis, we used a total of 24 selected gene sets (**Supplementary Data 2**)

Genes (5): FGL2 GNA15 P2RY13 PIP5K1B THBD
Column: EMS117977-supplement-Supplementary_Data2.xlsx-GeneSets_for_contaminant_ID-Unnamed_313
Caption: run the final BubbleMap analysis, we used a total of 24 selected gene sets (**Supplementary Data 2**)

Genes (5): FKBP10 NCK2 P2RY6 PADI1 PLEKHA2
Column: EMS117977-supplement-Supplementary_Data2.xlsx-GeneSets_for_contaminant_ID-Unnamed_315
Caption: run the final BubbleMap analysis, we used a total of 24 selected gene sets (**Supplementary Data 2**)

Genes (5): ANGPT4 FKBP1B GPX7 PACSIN1 PLEKHG2
Column: EMS117977-supplement-Supplementary_Data2.xlsx-GeneSets_for_contaminant_ID-Unnamed_316
Caption: run the final BubbleMap analysis, we used a total of 24 selected gene sets (**Supplementary Data 2**)

Genes (5): ARSG ATRNL1 FLNA PADI2 PLPP3
Column: EMS117977-supplement-Supplementary_Data2.xlsx-GeneSets_for_contaminant_ID-Unnamed_317
Caption: run the final BubbleMap analysis, we used a total of 24 selected gene sets (**Supplementary Data 2**)

Genes (5): CDKN2B FLRT3 PAFAH1B3 POC1B PPM1H
Column: EMS117977-supplement-Supplementary_Data2.xlsx-GeneSets_for_contaminant_ID-Unnamed_318
Caption: run the final BubbleMap analysis, we used a total of 24 selected gene sets (**Supplementary Data 2**)

Genes (5): FLVCR1 PAQR5 POU2AF1 SLC1A4 UPB1
Column: EMS117977-supplement-Supplementary_Data2.xlsx-GeneSets_for_contaminant_ID-Unnamed_319
Caption: run the final BubbleMap analysis, we used a total of 24 selected gene sets (**Supplementary Data 2**)

Genes (5): ALDH1L2 FMN1 MUC5AC PARP8 POU2F2
Column: EMS117977-supplement-Supplementary_Data2.xlsx-GeneSets_for_contaminant_ID-Unnamed_320
Caption: run the final BubbleMap analysis, we used a total of 24 selected gene sets (**Supplementary Data 2**)

Genes (5): FMNL3 KIF5A MZB1 PDIA5 PPP1R16B
Column: EMS117977-supplement-Supplementary_Data2.xlsx-GeneSets_for_contaminant_ID-Unnamed_321
Caption: run the final BubbleMap analysis, we used a total of 24 selected gene sets (**Supplementary Data 2**)

Genes (5): FOLR2 HNRNPLL PIK3CB PRAG1 TLCD2
Column: EMS117977-supplement-Supplementary_Data2.xlsx-GeneSets_for_contaminant_ID-Unnamed_325
Caption: run the final BubbleMap analysis, we used a total of 24 selected gene sets (**Supplementary Data 2**)

Genes (6): CLCN5 EGR2 FOXA1 GNA11 PIR PRKD2
Column: EMS117977-supplement-Supplementary_Data2.xlsx-GeneSets_for_contaminant_ID-Unnamed_327
Caption: run the final BubbleMap analysis, we used a total of 24 selected gene sets (**Supplementary Data 2**)

Genes (5): FRAT2 GNA15 PLAC8 PRXL2A SSPN
Column: EMS117977-supplement-Supplementary_Data2.xlsx-GeneSets_for_contaminant_ID-Unnamed_328
Caption: run the final BubbleMap analysis, we used a total of 24 selected gene sets (**Supplementary Data 2**)

Genes (6): CSGALNACT1 FRMD5 GNAI1 PLD2 PSD4 SPSB1
Column: EMS117977-supplement-Supplementary_Data2.xlsx-GeneSets_for_contaminant_ID-Unnamed_329
Caption: run the final BubbleMap analysis, we used a total of 24 selected gene sets (**Supplementary Data 2**)

Genes (6): FSCN1 GNB4 PLD4 PRDX4 PSIP1 ROGDI
Column: EMS117977-supplement-Supplementary_Data2.xlsx-GeneSets_for_contaminant_ID-Unnamed_330
Caption: run the final BubbleMap analysis, we used a total of 24 selected gene sets (**Supplementary Data 2**)

Genes (5): ABCB6 FUT7 GNG12 PLOD2 PTK2B
Column: EMS117977-supplement-Supplementary_Data2.xlsx-GeneSets_for_contaminant_ID-Unnamed_331
Caption: run the final BubbleMap analysis, we used a total of 24 selected gene sets (**Supplementary Data 2**)

Genes (6): FXYD2 GP5 PLS3 PTPN12 SH2D2A XXYLT1
Column: EMS117977-supplement-Supplementary_Data2.xlsx-GeneSets_for_contaminant_ID-Unnamed_332
Caption: run the final BubbleMap analysis, we used a total of 24 selected gene sets (**Supplementary Data 2**)

Genes (6): GADD45G GPAT2 LMTK1 PLTP PTPN22 SDC2
Column: EMS117977-supplement-Supplementary_Data2.xlsx-GeneSets_for_contaminant_ID-Unnamed_333
Caption: run the final BubbleMap analysis, we used a total of 24 selected gene sets (**Supplementary Data 2**)

Genes (6): GAL3ST1 GPC3 ITPR1 PIK3C2B PLXDC1 PTPN7
Column: EMS117977-supplement-Supplementary_Data2.xlsx-GeneSets_for_contaminant_ID-Unnamed_334
Caption: run the final BubbleMap analysis, we used a total of 24 selected gene sets (**Supplementary Data 2**)

Genes (6): GALM GPR174 PLXDC2 PXDC1 SH3BP5 SLFN5
Column: EMS117977-supplement-Supplementary_Data2.xlsx-GeneSets_for_contaminant_ID-Unnamed_335
Caption: run the final BubbleMap analysis, we used a total of 24 selected gene sets (**Supplementary Data 2**)

Genes (5): GPR20 PLXNB2 PXK SKIDA1 TLR5
Column: EMS117977-supplement-Supplementary_Data2.xlsx-GeneSets_for_contaminant_ID-Unnamed_336
Caption: run the final BubbleMap analysis, we used a total of 24 selected gene sets (**Supplementary Data 2**)

Genes (5): GATM GPR62 PMEPA1 RAB30 SNTB1
Column: EMS117977-supplement-Supplementary_Data2.xlsx-GeneSets_for_contaminant_ID-Unnamed_337
Caption: run the final BubbleMap analysis, we used a total of 24 selected gene sets (**Supplementary Data 2**)

Genes (6): CYP46A1 GCA GRINA KIF19 PON3 RAP1GDS1
Column: EMS117977-supplement-Supplementary_Data2.xlsx-GeneSets_for_contaminant_ID-Unnamed_339
Caption: run the final BubbleMap analysis, we used a total of 24 selected gene sets (**Supplementary Data 2**)

Genes (6): CNR2 FFAR4 GCNT4 GRM5 PPIF RAPGEF4
Column: EMS117977-supplement-Supplementary_Data2.xlsx-GeneSets_for_contaminant_ID-Unnamed_340
Caption: run the final BubbleMap analysis, we used a total of 24 selected gene sets (**Supplementary Data 2**)

Genes (6): CD79B CEACAM1 GCSAM GRM8 PPM1H RAPGEF5
Column: EMS117977-supplement-Supplementary_Data2.xlsx-GeneSets_for_contaminant_ID-Unnamed_341
Caption: run the final BubbleMap analysis, we used a total of 24 selected gene sets (**Supplementary Data 2**)

Genes (6): AP1M2 GDF15 GRN KCNN4 PPT2 RASA2
Column: EMS117977-supplement-Supplementary_Data2.xlsx-GeneSets_for_contaminant_ID-Unnamed_342
Caption: run the final BubbleMap analysis, we used a total of 24 selected gene sets (**Supplementary Data 2**)

Genes (6): GFRA2 GUCA2B MKI67 PARP8 RASGEF1B SLC66A3
Column: EMS117977-supplement-Supplementary_Data2.xlsx-GeneSets_for_contaminant_ID-Unnamed_343
Caption: run the final BubbleMap analysis, we used a total of 24 selected gene sets (**Supplementary Data 2**)

Genes (5): GGT5 HAVCR2 P2RX3 PRKAG2 RASGRP1
Column: EMS117977-supplement-Supplementary_Data2.xlsx-GeneSets_for_contaminant_ID-Unnamed_344
Caption: run the final BubbleMap analysis, we used a total of 24 selected gene sets (**Supplementary Data 2**)

Genes (5): ARHGEF5 CHPF HID1 PROS1 RETREG1
Column: EMS117977-supplement-Supplementary_Data2.xlsx-GeneSets_for_contaminant_ID-Unnamed_348
Caption: run the final BubbleMap analysis, we used a total of 24 selected gene sets (**Supplementary Data 2**)

Genes (5): GRK5 HIVEP3 NPC1 PRR5L RFTN2
Column: EMS117977-supplement-Supplementary_Data2.xlsx-GeneSets_for_contaminant_ID-Unnamed_350
Caption: run the final BubbleMap analysis, we used a total of 24 selected gene sets (**Supplementary Data 2**)

Genes (5): HS3ST1 PDIA5 PSAP RASAL1 RNF144A
Column: EMS117977-supplement-Supplementary_Data2.xlsx-GeneSets_for_contaminant_ID-Unnamed_353
Caption: run the final BubbleMap analysis, we used a total of 24 selected gene sets (**Supplementary Data 2**)

Genes (5): CGREF1 HS3ST3A1 IPCEF1 PTAFR RNF145
Column: EMS117977-supplement-Supplementary_Data2.xlsx-GeneSets_for_contaminant_ID-Unnamed_354
Caption: run the final BubbleMap analysis, we used a total of 24 selected gene sets (**Supplementary Data 2**)

Genes (5): HSD11B1 ORAI3 PTMS RPS27 SLC39A4
Column: EMS117977-supplement-Supplementary_Data2.xlsx-GeneSets_for_contaminant_ID-Unnamed_355
Caption: run the final BubbleMap analysis, we used a total of 24 selected gene sets (**Supplementary Data 2**)

Genes (5): BCL2L15 HVCN1 IQSEC2 PTPRF S1PR1
Column: EMS117977-supplement-Supplementary_Data2.xlsx-GeneSets_for_contaminant_ID-Unnamed_357
Caption: run the final BubbleMap analysis, we used a total of 24 selected gene sets (**Supplementary Data 2**)

Genes (5): C1QTNF1 CDK20 IFI44 RACGAP1 SERINC4
Column: EMS117977-supplement-Supplementary_Data2.xlsx-GeneSets_for_contaminant_ID-Unnamed_362
Caption: run the final BubbleMap analysis, we used a total of 24 selected gene sets (**Supplementary Data 2**)

Genes (5): EPHA2 IGSF11 LIPC SESN2 TNIK
Column: EMS117977-supplement-Supplementary_Data2.xlsx-GeneSets_for_contaminant_ID-Unnamed_406
Caption: run the final BubbleMap analysis, we used a total of 24 selected gene sets (**Supplementary Data 2**)

Genes (5): DUSP3 IKBKE MX1 SH2B2 TRAF3IP3
Column: EMS117977-supplement-Supplementary_Data2.xlsx-GeneSets_for_contaminant_ID-Unnamed_408
Caption: run the final BubbleMap analysis, we used a total of 24 selected gene sets (**Supplementary Data 2**)

Genes (5): DNM3 IL33 SH3BP4 TIFAB TRIB2
Column: EMS117977-supplement-Supplementary_Data2.xlsx-GeneSets_for_contaminant_ID-Unnamed_410
Caption: run the final BubbleMap analysis, we used a total of 24 selected gene sets (**Supplementary Data 2**)

Paper: PMC7610367 (part 2 of 42)
